Gene lists read by software from the paper's tables and supplementary files (Rummagene). Names were converted to human gene symbols, whatever the organism studied; row order is not kept.

Genes (8): ACTN2, AKAP9, DSP, GAA, KCNA5, MYH11, MYOM1, VCL
Column: Datasheet1.docx-0-Gene_identified

Paper: PMC10997036
